Gene lists read by software from the paper's tables and supplementary files (Rummagene). Names were converted to human gene symbols, whatever the organism studied; row order is not kept.

Genes (758): GBP4, JAK3, CCND3, MS4A2, TGFB1, ADORA2A, SNCA, AREG, TPI1, CD3E, TIE1, SLC7A5, ICAM2, PSMB8, TNFSF13B, HMGB1, FCN1, CD79B, ALDOA, NFKB1, PF4, IL33, RB1, PRF1, STAT4, SLAMF7, SELE, THBS1, FANCA, TRAT1, UBE2T, CCL5, CD276, LAMC2, RELB, SERPINB5, ERCC3, VCAN, WNT2B, COXFA4L2, FASLG, SMAP1, CCNB1, GHR, APOL6, KIR3DL1, LAG3, STK11IP, JAG2, SDHA, TNFRSF8, HLA-DOB, IFNGR1, P4HA1, TSLP, LILRB4, SOCS1, VEGFB, PCK2, CCL13, NGFR, CCNE1, TIGIT, IKBKB, CCL21, SNAI1, IL18, SELL, PTPRC, ITGB3, APH1B, NOD2, RNLS, ANGPT1, GAS1, IL24, MS4A6A, JAK1, CEBPB, THBD, ANGPT2, STAT1, CD69, CCL4, PIK3R5, TNKS, CDKN1A, OAS1, CD5, SOX11, CMKLR1, TRAF1, FYN, ICAM5, GPR160, FCGR2A, PRLR, TFRC, IL7R, CD19, MS4A1, DUSP2, TLK2, TICAM1, IFIT3, BLM, HCK, NRDE2, CD96, FZD9, GLUL, HDAC11, OASL, TLR7, TNFRSF10B, RIPK1, TCF3, COL11A2, MAGEC1, PRKCA, HELLS, CSF1, PNOC, CCL14, WNT2, TBC1D10B, SGK1, NECTIN1, CD80, MSH2, SELP, IL6R, HERC6, HLA-DRA, TNFSF8, SF3A1, IFIT2, CRABP2, FZD8, RBL2, CXCL9, CXCL11, CD3D, PMS2, RAD51, FOXP3, APOE, RAD50, HNF1A, MMRN2, BRD4, RORC, PDGFRB, FAM124B, PRKACB, SLC2A1, FCAR, CD1C, MRE11, TLR1, GIMAP4, SIGLEC5, FADD, TBXAS1, RSAD2, GLS, CLEC5A, HLA-F, TYMP, PTGER4, FGFR1, TBP, CD48, ULBP2, CCL19, DEFB134, HLA-DRB1, CD209, ICAM1, SFXN1, SMAD5, MAP3K7, ITGB2, CCL20, CCL2, ICAM3, NBN, CSF2, ADM, KIR3DL2, WNT4, APLNR, CTNNB1, CASP9, ADGRE1, ERO1A, NFIL3, PUM1, SLC11A1, CD7, CCL22, CDKN2A, EXO1, BTLA, MXI1, PDGFB, NFKBIA, KIF2C, RPS6KB1, ARG2, DEPTOR, BRCA1, FAP, BNIP3L, TLR3, SRP54, ABCF1, BMP2, RPL7A, PIK3R1, LAMA1, HAVCR2, MICA, CXCL16, SFRP4, SH2D1A, HDAC4, CCR2, BAD, IHH, LCK, AXIN1, IKBKG, ANLN, PPARGC1B, CD4, TNFRSF18, NLRP3, KAT2B, HLA-A, CXCL14, SREBF1, WNT3A, TAP1, CTSS, JAK2, E2F3, TLR4, ITGAL, EIF4EBP1, MAGEB2, ELOB, CLEC4E, MSH6, TMUB2, CDH1, IFT70A, CLEC14A, C7, MFGE8, S100A12, CCL8, VEGFC, MAGEC2, CSF1R, PVRIG, MMP7, UBE2C, RPTOR, FCGRT, IER3, TPM1, WNT5B, TNFRSF4, CXCR6, IL15, HRAS, REN, ZEB1, PIK3R2, TNFRSF1A, ROBO4, RIPK3, ITGAX, CENPF, CD36, MRPL19, IL32, PARP9, DIPK2B, CCL18, CTSW, IL22RA1, GBP1, CEP55, MYC, TNFRSF9, VEGFA, CXCL3, NID2, PIK3CD, ESR1, DLL1, MAP3K8, CDC20, GBP2, SAMSN1, ICOSLG, IL2RA, CLEC7A, SBNO2, ERBB2, COL5A1, MAP3K12, BATF3, IFI27, NFKB2, IL2RB, CDK6, TNFRSF17, NRAS, TNFAIP6, IL16, ARNT2, RASGRF1, TNFSF10, TNFRSF11B, HLA-DQB1, TNFRSF14, FLT1, CXCL1, IFITM1, CD68, VSIR, CXCL5, NF1, HEY1, HLA-DRB5, CD8B, MARCO, BCL2L1, CD74, IL1RN, ITGAV, MAGEA4, DNAJC14, CSF3, SLC16A1, TNFRSF10C, FUT4, WNT7B, ICOS, GZMH, TGFBR1, IFNGR2, CPA3, KLRB1, RUNX3, MLH1, IFI6, TAF3, IRF8, CD14, C1QB, EGR1, NT5E, ITGA2, C5AR1, ALDOC, FPR1, BAMBI, CD3G, SHC2, NCAM1, ATF3, PSMC4, PDCD1LG2, CCL7, CD79A, BBC3, MAML2, P4HA2, ROCK1, HES1, COL6A3, LIF, TBX21, DAB2, BCL6B, TNFRSF1B, SOX10, BLK, CCR4, LDHA, PRR5, BCL2, VTCN1, NFKBIE, GUSB, ATM, PTCD2, IRF3, IRF7, CD247, MTOR, ISG15, TAPBP, ITGA4, IFITM2, SIRPA, JAG1, CST2, ANGPTL4, TGFBR2, CD70, IRF9, BNIP3, CD38, RPL23, HMGA1, G6PD, SPRY4, TNFAIP3, POLR2A, TAPBPL, PSMB10, GMIP, GLUD1, TNFRSF10D, NLRC5, SYK, SIGLEC8, C1QA, PPARG, CASP8, EZH2, TCL1A, EDN1, CXCL2, CD40, CD40LG, MFNG, RASAL1, IL17A, SIRPB2, PARP4, IL6, WDR76, CXCR2, IDO1, CX3CR1, TNFSF18, GPSM3, IL11RA, FSTL3, CD2, TRIM21, CASP1, DTX4, CXCL6, LILRA5, ID4, CSF2RB, FGF9, CXCL12, GPC4, ZAP70, MGMT, PDCD1, HLA-E, WNT11, IRF2, AKT1, LILRA3, IL34, HDC, IL11, HLA-DQA1, HLA-C, HLA-DPB1, CDH5, HDAC5, MMP9, SOX2, VHL, API5, CD274, WNT10A, THY1, MRC1, ROR2, PFKM, CCNA1, TWF1, HLA-DQA2, CD6, TDO2, IL1R2, B2M, CCR5, TAP2, HLA-DPA1, LOXL2, ITGAM, PSMB5, MMP1, PFKFB3, DPP4, GZMM, H2AX, CBLC, ITGAE, POLD1, BBS1, EIF5AL1, IL2, IL10, PIK3CG, CDH2, CXCL13, IL21R, BRD3, FAS, CDK2, MET, LRRC32, EIF2AK2, FLNB, DTX3L, GNLY, SERPINA1, STING1, GOT2, C5, CD244, BRCA2, OLFML2B, CES3, KDR, ZEB2, CD163, EGF, CCNO, P2RY13, IFIH1, MAP3K5, FCGR2B, LY9, TNFSF13, HLA-DMA, SPIB, MX1, CEACAM3, CXCL10, EIF2B4, IL10RA, HIF1A, TLR8, TNFSF4, PC, TGFB2, BID, IL1A, BIRC5, VCAM1, LAMB3, CDKN2B, TNFRSF11A, CGAS, CNTFR, CD86, HK1, CD28, MKI67, TNFRSF25, TLR2, GIMAP6, LAIR1, HDAC3, BAX, IFI35, MAGEA1, IFNAR1, ARID1A, RRM2, ENO1, CTLA4, MYD88, OAS3, CD8A, CDC25C, IRF5, ITGA6, TNFSF9, PKM, MICB, SPP1, CCND2, MLANA, PIK3CA, TLR9, LY96, NCR1, IFIT1, LILRB2, AQP9, GLI1, PTPN11, OTOA, ZC3H12A, PARP12, EGFR, DUSP1, ITGA1, ENTPD1, PSMB9, TYMS, CCND1, NFATC2, CASP3, PALMD, DKK1, CDH11, GNG4, TNF, OAS2, ITGB8, IL2RG, CTAG1B, FCRL2, PLA2G2A, STC1, CD300A, GZMB, GOT1, IGF2R, TP53, S100A8, IFI16, SAMD9, PLOD2, TGFB3, GZMK, TREM1, IRF1, RICTOR, MAPK10, CXCL8, NOS2, WNT5A, CYBB, PDZK1IP1, SIGLEC1, PDGFA, S100A9, EPM2AIP1, TLR5, F2RL1, MYCT1, CXCR3, IRF4, TNFSF12, ITPK1, APC, SLC1A5, DUSP5, RELA, PROM1, LYZ, IL18R1, KLRK1, KRAS, BCAT1, OAZ1, C2, COL4A5, HLA-B, CHUK, CDKN1C, DLL4, FCGR1A, TWIST1, RELN, HLA-DOA, RAD51C, GZMA, COL17A1, FGF13, TMEM140, PECAM1, EOMES, NFAM1, CD58, BIRC3, KLRD1, PIAS4, SERPINH1, ARG1, LTBP1, IL12RB2, LILRA1, STAT3, HK2, LDHB, CD84, UBA7, LTB, PVR, CD27, LGALS9, MAGEA12, COMP, MS4A4A, KIT, UBB, PRKX, NOTCH2, IFNA1, FBP1, NECTIN2, CD44, TREM2, PDK1, IL4, NOTCH1, IL1B, IFNG, HLA-DMB, FGF18, CSF3R, PRKAA2, INHBA, BRIP1, KIR2DL3, CD47, PTGS2, EPCAM, RIPK2, COL11A1, MELK, PGPEP1, PLA1A, NEIL1, TWIST2, DNMT1, STAT2, SFRP1, CX3CL1, OLR1, NKG7, FOSL1, PTEN, MAGEA3, FPR3, HSD11B1, CXCR4, AXL, DDB2
Column: 41586_2024_8305_MOESM4_ESM.xlsx-Fig_4a-GENE; 41586_2024_8305_MOESM4_ESM.xlsx-Ext_fig_3b-GENE

Paper: PMC11779642
